Paper: PMC6969411 (part 2 of 2)
Source: Rummagene, which extracts columns of genes from supplementary tables. Genes are given as human symbols even where the study used another organism, and not in the table's order.

Column: 12860_2020_246_MOESM1_ESM.xlsx-B_-_Correlation_qPCR_and_MA-Table_S1-B_Correlation_between_microarray_and_qPCR_measurements
Genes (14): ADM CITED1 DAO GJB5 GPC1 HPSE HSD3B1 ITGB4 LIMK1 PTK2 SLC1A4 TNS1 VAV2 XIAP

Column: 12860_2020_246_MOESM1_ESM.xlsx-C_-_DEG_list_DAVID_IDs-Table_S1-C_List_of_DEGs_implemented_in_DAVID
Genes (2294): AAK1 ABCA1 ABCA3 ABCA4 ABCA7 ABCA9 ABCB1 ABCC1 ABCC2 ABCC6 ABCD3 ABCG2 ABHD1 ABHD16A ABHD2 ABHD4 ABHD6 ABI3BP ABL2 ABRACL ABTB2 ACAD11 ACADVL ACAP1 ACAT1 ACBD7 ACE ACER2 ACER3 ACP3 ACP5 ACSL5 ACSS1 ACSS2 ACVR1C ACY1 ACYP1 ADA ADAM9 ADAMTS1 ADAMTS3 ADAMTS9 ADAMTSL1 ADCK5 ADCY2 ADCY9 ADI1 ADM AFF1 AGAP3 AGFG2 AGTR1 AGTR2 AGTRAP AHCYL2 AHI1 AHNAK AK1 AK4 AKAP12 AKAP13 AKR1B1 ALAD ALAS1 ALDH1A1 ALDH1L2 ALDOC ALG2 ALG5 ALOX5AP ALPK3 ALPL ALS2 AMDHD1 AMHR2 AMIGO3 AMOT ANG ANGPT2 ANK3 ANKRD13B ANKRD22 ANKRD26 ANKRD31 ANKRD33B ANKRD44 ANLN ANTXR1 ANTXR2 ANXA11 ANXA2 ANXA4 ANXA5 ANXA8L1 AOAH AOX1 AP1G2 AP2S1 APH1A APH1B APLNR APOBR APOLD1 APOO APPBP2 APPL1 AQP1 AQP11 AQP7 AR ARAF ARAP1 ARFGEF2 ARFIP2 ARHGAP12 ARHGAP17 ARHGAP27 ARHGAP28 ARHGAP31 ARHGAP32 ARHGAP35 ARHGAP5 ARHGAP9 ARHGEF10L ARHGEF16 ARHGEF2 ARHGEF26 ARHGEF37 ARHGEF5 ARID5B ARL13A ARL13B ARL15 ARL4A ARL4C ARL6IP5 ARRB1 ARRDC2 ARSJ ARV1 AS3MT ASAH1 ASAP2 ASAP3 ASB11 ASB12 ASB14 ASCC2 ASNS ASRGL1 ATF6 ATMIN ATP11A ATP11B ATP12A ATP1B3 ATP2A3 ATP2B4 ATP2C1 ATP5MC1 ATP6V0A1 ATP6V0A2 ATP6V0A4 ATP6V0D2 ATP6V1G2 ATP7A ATP8A1 ATXN10 AWAT2 B2M B3GALNT2 B3GALT5 B3GNT3 B3GNT6 B4GALNT2 B4GALNT3 B4GALT3 B4GALT5 B4GALT6 BAG2 BAK1 BAMBI BBOX1 BBX BCAM BCAR3 BCAS3 BCAT1 BCKDHA BCL2A1 BCL2L10 BCL2L14 BCL6 BCL9 BEST3 BET1 BEX5 BFAR BFSP1 BHLHE41 BICC1 BIN1 BIN3 BLTP3A BLTP3B BLVRA BMPR1B BNC2 BPGM BRF1 BRPF3 BSDC1 BTAF1 BTBD10 BTBD19 BTBD3 BTBD6 BTBD7 BTG3 C1GALT1 C1QA C1QB C5AR1 C8G CA5B CABP1 CABYR CACHD1 CACNA1S CACNB2 CACNB3 CADM1 CALCOCO1 CALD1 CALR3 CAMK1 CAMK2D CAMK2G CAMKK1 CAMKMT CAPN1 CAPN2 CAPN5 CAPN8 CAPRIN2 CARD14 CASK CASKIN1 CASP2 CASP7 CASR CAST CASTOR2 CAV1 CAVIN2 CBLC CBS CBY1 CC2D1A CCBE1 CCDC120 CCDC134 CCDC14 CCDC158 CCDC68 CCDC80 CCDC85C CCDC88C CCL2 CCL28 CCL3 CCL4 CCL8 CCM2 CCN1 CCNA1 CCND1 CCNF CCNJ CCNO CCNT2 CCR5 CCSAP CD101 CD163 CD19 CD226 CD302 CD34 CD36 CD44 CD48 CD5 CD53 CD55 CD59 CD68 CD80 CD83 CD84 CD86 CDC14B CDC20B CDC42BPG CDC42EP3 CDCA7 CDH11 CDH3 CDH5 CDK14 CDK18 CDK6 CDKL5 CDKN1C CDON CDX2 CDYL2 CEACAM1 CEACAM19 CELF2 CELSR1 CEP55 CEP85 CEP89 CERS6 CETN2 CFDP1 CFLAR CFP CFTR CGAS CGN CHAC1 CHAF1B CHCHD5 CHIC1 CHKB CHN1 CHPT1 CHRNA1 CHST11 CHST12 CIDEA CISD1 CITED1 CLASRP CLCN2 CLCN5 CLCN7 CLDN23 CLDN3 CLDN8 CLEC1A CLEC3B CLIC5 CLIP1 CLIP2 CLN3 CLTB CMAS CMIP CMTM4 CMTM8 CNNM3 CNPPD1 CNTFR CNTRL COG7 COL12A1 COL1A1 COL1A2 COL23A1 COL6A1 COLEC12 COLQ COMP CORO2A CORO2B COX18 COXFA4L2 CPA4 CPA5 CPAMD8 CPED1 CPPED1 CPT1B CPXM1 CRADD CREB3L4 CREG1 CRELD2 CREM CRLF3 CRPPA CRTC3 CRYBG2 CRYBG3 CSAD CSDC2 CSF1 CSF1R CSGALNACT2 CSH2 CSNK1E CSPG5 CSRP1 CST3 CST6 CSTB CTDSP1 CTDSP2 CTDSPL CTIF CTNNAL1 CTNS CTPS2 CTSA CTSC CTSD CTSK CTSO CTSS CTSZ CUX1 CX3CR1 CXCL10 CXCL16 CXCL2 CXCL9 CYB5D2 CYB5R3 CYFIP2 CYP11A1 CYP17A1 CYP19A1 CYP26A1 CYP2R1 CYP2S1 CYP39A1 CYP4A22 CYP51A1 CYRIA CYRIB CYTH1 CYTH4 CYYR1 DAAM1 DAB2 DAG1 DAO DAPK1 DAPK2 DBI DBNDD1 DBT DCBLD2 DCP1A DCST1 DCTPP1 DDO DDX21 DECR2 DENND1A DENND2D DES DEXI DGKA DGKD DGKE DGKH DHDDS DHFR DHRS1 DHRS11 DHRS12 DHRS4 DHRS7 DHTKD1 DIP2C DIS3L2 DKK1 DKK2 DKK4 DLL4 DMGDH DNAI1 DNAJA4 DNAJB11 DNAJB9 DNAJC18 DNAJC3 DNAJC6 DNASE1 DNASE1L3 DNM1 DNMT3A DNMT3B DNPEP DOCK1 DOCK4 DOCK5 DOCK6 DOCK9 DOP1A DOP1B DPF3 DPY19L3 DQX1 DSCAML1 DSEL DSP DTNA DTX4 DUSP4 DYRK3 E2F5 E2F6 EAF2 EBAG9 EBF1 ECH1 EDARADD EDEM2 EEIG1 EFEMP1 EFHD1 EFNA5 EIF2AK2 EIF4E3 EIF4EBP1 EIF5A2 ELF3 ELFN1 ELK1 ELL2 ELMOD2 ELOB ELOVL1 ELOVL2 ELOVL7 EMB EMCN EMILIN2 EML1 EML4 EML5 EMP2 EMP3 EMX2 ENAH ENC1 ENOPH1 ENOSF1 ENPEP ENPP6 ENTPD1 ENTPD2 ENTPD4 ENTREP3 EPAS1 EPB41 EPB41L1 EPB41L3 EPB41L4A EPB41L5 EPHA1 EPHA7 EPHX2 EPM2AIP1 EPS15 EPS8 EPS8L1 EPS8L2 ERGIC1 ERI1 ERMP1 ESF1 ESM1 ESR2 ESYT1 ETFDH ETNK1 ETV3 EVI2A EVI2B EXOC3 EXOC3L2 EXOC7 EXOG EXTL3 EYA3 EZR F12 F2R F2RL1 F2RL2 F3 F9 FA2H FAAH FABP5 FADS2 FADS3 FAF2 FAH FAM107B FAM114A1 FAM117A FAM135A FAM13A FAM167A FAM168A FAM169A FAM171B FAM20C FAM219A FAM221A FAM3C FANCA FANCF FANCL FAP FAR2 FARP1 FASTKD5 FAU FBLIM1 FBLN5 FBLN7 FBN2 FBXL2 FBXO17 FBXO2 FBXO21 FBXO30 FBXO38 FBXO40 FBXO42 FBXO5 FBXW5 FCGRT FCHO2 FCHSD2 FCSK FDX1 FDXR FECH FER1L6 FES FEZ2 FGD4 FGD5 FGF1 FGF10 FGF23 FGR FHDC1 FHIP1A FICD FIGN FITM2 FKBP11 FKBP14 FKBP15 FLT1 FLVCR1 FLVCR2 FMNL1 FMO2 FMO3 FMR1 FNBP1 FNBP1L FNIP2 FOXI3 FOXN3 FOXO4 FOXP1 FOXRED1 FREM1 FRMD4B FRY FSCN1 FSD1L FTO FUCA2 FUT2 FUT8 FUZ FXN FXYD4 FYB1 FYN FZD4 FZD9 GAA GAB1 GABARAPL1 GABBR1 GADD45A GADD45B GALK1 GALM GALNT10 GALNT3 GALNT4 GALNT6 GALNT7 GAMT GAPVD1 GARIN1A GARIN1B GAS2 GAS6 GATM GBA1 GBE1 GBGT1 GCC2 GCDH GCGR GCLC GCM1 GCNT1 GCNT3 GCNT4 GDAP2 GDE1 GDF11 GDPD1 GDPD2 GFOD2 GFPT2 GFUS GGH GGNBP2 GGTA1 GJA5 GJB2 GJB3 GJB4 GJB5 GJB6 GK GLA GLB1 GLDN GLIPR1 GLIPR2 GLP2R GLT8D1 GM2A GMEB1 GMIP GMPPB GNA14 GNA15 GNAI1 GNAT1 GNB4 GNB5 GNE GNG10 GNG11 GNPDA1 GNPTAB GNS GOLGA4 GOLGA5 GOLIM4 GOLM2 GPC1 GPC3 GPCPD1 GPLD1 GPR137B GPR153 GPR156 GPR27 GPR34 GPR39 GPR52 GPR68 GPRC5B GPRC5C GPS2 GPT2 GPX8 GRAMD1B GRAMD1C GRAMD2B GREB1 GREB1L GRHL2 GRHL3 GRK5 GRK6 GRN GRPEL2 GSE1 GSN GSR GSTA4 GSTK1 GSTM3 GSTT1 GSTT4 GTF2A1L GTF2H3 GTF2I GTF2IRD2 GTF3C2 GTPBP2 GUF1 GULP1 GYG2 GYPC GYS1 GZF1 GZMK H2BC15 H2BC18 H6PD HAAO HACL1 HAO2 HAPLN1 HAS2 HAUS4 HCAR1 HCK HDAC8 HEBP1 HES1 HEXIM2 HEYL HGF HHAT HHIP HILPDA HIP1 HIPK2 HK1 HK2 HMCN1 HMGXB3 HMGXB4 HNRNPH2 HOMER1 HPD HPRT1 HPS3 HPSE HRK HS1BP3 HS3ST3B1 HSD3B1 HSDL1 HSPA4L HSPB6 HSPBAP1 HSPG2 HTRA4 HUNK HYCC2 HYOU1 IBSP ICAM1 ID1 IDH1 IDH2 IDUA IER3IP1 IER5L IFFO2 IFI27L2 IFI30 IFI6 IFNAR2 IGF1 IGF2BP1 IGFBP3 IGFLR1 IGSF6 IGSF8 IGSF9B IKZF2 IL10 IL10RB IL17B IL17D IL17RB IL17RD IL17RE IL18 IL18BP IL1A IL1B IL1R1 IL20RA IL34 IL6 IL6R IMP4 INPP1 INPP4A INPP4B INPP5A INPP5B INPP5K INPPL1 INSR INTS9 INTU IQCB1 IQGAP3 IRF6 IRF7 IRF9 IRS1 ISCA2 ISOC1 ISYNA1 ITGA1 ITGA11 ITGA2 ITGA6 ITGAX ITGB1BP1 ITGB4 ITGB5 ITIH2 ITIH4 ITPKB ITPR1 ITPRIPL1 ITSN1 IVNS1ABP JAG1 JAK2 JAM2 JARID2 JMJD7 KANK1 KANK2 KAT2A KBTBD6 KCNE2 KCNE3 KCNG3 KCNJ12 KCNK1 KCNK5 KCNN3 KCTD1 KCTD12 KCTD15 KCTD18 KCTD5 KDM4C KDR KHDRBS3 KHK KIAA0930 KIF16B KIF23 KIF5C KIT KITLG KLF16 KLHDC3 KLHL2 KLHL22 KLHL28 KLHL32 KLHL7 KLK6 KREMEN1 KRR1 KRT18 KRT19 KRTAP17-1 KSR1 KSR2 KTI12 L3MBTL3 LAD1 LAMA2 LAMA3 LAMB1 LAMP1 LANCL3 LAP3 LCMT2 LCP2 LDB1 LDB2 LDLRAP1 LDOC1 LEF1 LGALS3BP LGALS4 LGALS8 LGALS9 LGMN LIFR LIG3 LIMD2 LIMK1 LIMK2 LIPA LIPH LIPK LLGL1 LMBRD1 LMO7 LNP1 LNPEP LOX LOXL3 LPAR2 LPAR3 LPAR6 LPCAT1 LPGAT1 LPL LRATD1 LRCH3 LRP12 LRP2 LRP4 LRP8 LRRC1 LRRC58 LRRC70 LRRC8B LRRK1 LSAMP LSS LTBP1 LY6E LY96 LYN LYPD3 LYPD6 LYPLAL1 LYRM7 LYSMD3 LYVE1 MACC1 MAF MAGED1 MALL MAML2 MAN1A2 MAP1S MAP3K12 MAP3K20 MAP3K9 MAP4K3 MAPK13 MAPK7 MAPK8IP2 MAPKBP1 MAPRE2 MARK4 MARS2 MAVS MAZ MB21D2 MBNL2 MBNL3 MBOAT1 MBOAT2 MCAM MCCD1 MCEE MCF2L MCF2L2 MCM2 MCMBP MCOLN1 MCPH1 MDM2 ME1 ME2 MED12 MED22 MED25 MED8 MEGF8 MEOX2 MERTK METRNL METTL23 METTL27 MFAP4 MFHAS1 MGAT3 MGAT4A MGLL MGST3 MIA2 MICAL1 MICAL2 MICAL3 MICALL1 MICOS10 MID1IP1 MIF MILR1 MIPEP MIPOL1 MITF MKX MLH1 MLXIPL MMP12 MMP13 MMRN2 MNAT1 MNMIP1 MNX1 MOB3B MOGAT1 MOGS MON2 MORC3 MORC4 MOSPD1 MOV10 MPEG1 MPL MPP1 MPPED2 MPRIP MPZL2 MR1 MRGPRX2 MRI1 MSH6 MSI2 MSR1 MSTO1 MSX1 MSX2 MTA1 MTHFD1 MTHFD1L MTHFD2 MTHFR MTR MTUS1 MUC19 MVP MXRA8 MYBBP1A MYBL1 MYCBP2 MYH14 MYL9 MYLK3 MYO18A MYO1B MYO1C MYO1D MYO6 MYOF NAB1 NAGA NAGK NAP1L5 NAPA NAPB NAPEPLD NARF NARS2 NAT9 NBEAL1 NCAM1 NCKAP1L NCOR2 NCR3 NCS1 NDE1 NDFIP2 NDRG1 NDRG3 NDST2 NDUFAF4 NDUFB1 NDUFB3 NECTIN1 NEDD4L NENF NEXMIF NFAM1 NFAT5 NFATC2 NFATC3 NFE2L3 NFKBIL1 NINJ1 NIP7 NIPA1 NIPAL1 NIPAL2 NIPAL3 NIT1 NIT2 NKG7 NKIRAS2 NKX3-1 NLGN2 NLGN3 NLN NLRC5 NLRP3 NLRX1 NME4 NMI NNAT NOC4L NOL4 NOS2 NOTCH2 NOX1 NPC2 NPDC1 NPL NPPC NPR1 NR2C1 NR3C2 NR4A2 NRAP NRBP2 NRN1 NRP2 NSDHL NSMCE4A NSUN3 NT5C NT5DC3 NTAN1 NTN3 NTN4 NTNG1 NUAK1 NUCB2 NUDT18 NUDT4 NUDT6 NUDT8 NUPR1 NXN NXPE2 NXPE4 NXPH4 ODAD4 OFD1 OGFRL1 OGN OLR1 OOSP1 OPTN OR6Q1 ORMDL3 OSBP2 OSBPL10 OSBPL11 OSBPL2 OSBPL7 OSBPL8 OSGIN1 OSR2 OSTF1 OTUD3 OTUD7B OVOL2 OXR1 P2RX4 P2RY12 P2RY13 PACC1 PACSIN2 PADI2 PAF1 PAG1 PAGE4 PAK3 PAK4 PAK6 PALB2 PALLD PALM3 PALMD PAN3 PAPLN PAPPA2 PAQR3 PARD3B PARD6G PARP8 PBXIP1 PC PCBD1 PCCA PCDH12 PCDH17 PCDH7 PCDHGA8 PCDHGB3 PCDHGB4 PCGF5 PCMTD1 PCNX1 PCSK7 PCYT1B PDCD1 PDCD4 PDE1B PDE6C PDE7A PDE8A PDE9A PDGFD PDGFRA PDK1 PDLIM2 PDP1 PDPN PDPR PDRG1 PDXK PDZK1 PEA15 PECAM1 PECR PEG10 PEG3 PEPD PEX10 PEX11A PEX7 PGAP1 PGAP2 PGAP6 PGK1 PGM2L1 PGPEP1 PGS1 PHETA1 PHF1 PHF19 PHGR1 PHKA2 PHLDA2 PHLDB3 PHLPP2 PHOSPHO1 PHTF2 PHYHD1 PI3 PI4KA PIAS3 PIBF1 PIEZO1 PIGA PIGV PIK3AP1 PIK3C2G PIK3R2 PITPNB PITPNM1 PITPNM2 PKD2L1 PKDCC PKIA PKIG PLA2G12B PLA2G15 PLA2G4B PLA2G7 PLA2R1 PLAC1 PLAC8 PLAGL1 PLAUR PLBD1 PLCB4 PLCD1 PLCD4 PLCE1 PLCH1 PLCH2 PLCL2 PLD1 PLD3 PLEK PLEKHA2 PLEKHA5 PLEKHA6 PLEKHA7 PLEKHD1 PLEKHG2 PLEKHG4 PLEKHG6 PLEKHH1 PLEKHN1 PLOD2 PLS1 PLS3 PLTP PLVAP PLXDC2 PLXNA1 PLXNC1 PM20D2 PMM1 PMP22 PNPLA2 PNPLA3 PNPLA6 POC1B PODXL POF1B POFUT2 POFUT3 POGLUT3 POLM POLR1A POLR2I POLR3A POLR3C POMT1 PON1 PON2 POSTN PPA1 PPARA PPARG PPARGC1A PPAT PPDPF PPFIA3 PPFIBP1 PPIF PPIL1 PPIL2 PPL PPM1K PPM1L PPM1N PPP1R12C PPP1R13B PPP1R16B PPP1R36 PPP1R3F PPP2R2B PPP2R3A PPP3CC PPRC1 PRC1 PRDM15 PRDM2 PRDM6 PREB PRELID2 PREP PREX1 PREX2 PRG3 PRIM1 PRKAB1 PRKAB2 PRKCA PRKCB PRKCE PRKCG PRKD3 PRKG2 PRKN PRKX PRL PRMT2 PRODH PROM1 PROS1 PRPF3 PRPF39 PRPF40B PRPS2 PRPSAP1 PRPSAP2 PRR15L PRR5 PRR7 PRSS12 PRSS58 PRSS8 PRXL2A PRXL2C PSIP1 PSKH1 PSMG4 PSTPIP1 PTCH1 PTDSS1 PTGDS PTGER3 PTGER4 PTGES PTGES2 PTGFR PTGFRN PTGR1 PTGR2 PTGS2 PTK2 PTK2B PTN PTPN3 PTPN4 PTPN9 PTPRB PTPRC PTPRF PTPRJ PTTG1IP PTX3 PURG PUS1 PWWP2A PYCR2 PYGL PYGO2 QPCT QPRT QSOX1 QTMAN QTRT1 RAB11FIP2 RAB15 RAB21 RAB23 RAB30 RAB33A RAB4A RAB7B RABGAP1L RAC3 RAD18 RALB RALGAPA1 RALGAPA2 RAMP2 RANGRF RAPGEF5 RAPGEF6 RARG RARRES1 RASA2 RASA3 RASEF RASGEF1A RASGEF1B RASGRP1 RASGRP3 RASSF1 RB1 RBAK RBBP9 RBM5 RBMS1 RBMS2 RBP1 RBP4 RCAN2 RCAN3 RCC1 RCN1 RCN2 RCOR2 RDH10 REEP4 RELN RENBP REPIN1 RERGL RETREG1 RETREG2 RETSAT RFK RFX4 RFX5 RFX7 RGS1 RGS16 RGS20 RGS3 RGS5 RGS7 RHBDF2 RHOBTB1 RHOBTB3 RHOC RHOG RHOJ RHOT1 RIC8B RIMKLB RIN3 RIPK3 RIPK4 RIPOR3 RMI2 RMND5A RMND5B RNASE1 RNASE4 RNASE6 RNASET2 RND3 RNF122 RNF125 RNF150 RNF169 RNF183 RNF185 RNF215 RNF24 RNF43 RNF44 RNF6 RNF7 RNPC3 ROBO1 ROBO4 ROGDI RP2 RP9 RPGRIP1 RPGRIP1L RPL26L1 RPL30 RPRD1A RPS28 RPS6KA6 RRM1 RRS1 RSPO1 RTKN2 RTN2 RTTN RUNX1 S100A10 S100A11 S100A14 S100A16 S100A2 S100A7 S100Z S1PR1 SAAL1 SACK1B SACK1F SACK1H SACM1L SALL4 SAMD12 SAMHD1 SAMSN1 SAP30L SAR1B SATB1 SATB2 SCARB1 SCCPDH SCFD1 SCHIP1 SCML4 SCNN1A SCNN1G SCPEP1 SCRN1 SCYL1 SDC4 SDCBP2 SDHB SEC13 SEC24D SEC61A2 SEC63 SECTM1 SELENBP1 SELL SEMA3F SEMA4F SEMA4G SEMA7A SENP8 SERF1A SERGEF SERINC5 SERPINA3 SERPINA5 SERPINB5 SERPINB6 SERPINB9 SERPINC1 SERPING1 SESN2 SESN3 SETD6 SFN SFRP2 SFT2D2 SFXN1 SFXN2 SFXN4 SGCE SGK3 SGMS1 SGPP1 SH2D3C SH3BP2 SH3D19 SHANK2 SHB SHCBP1 SHISA5 SHMT1 SHOX2 SHROOM1 SHROOM4 SIAH1 SIDT2 SIN3B SIPA1L1 SIPA1L2 SIPA1L3 SIRPA SIRT2 SIRT5 SIX1 SIX4 SKP2 SLA2 SLAMF7 SLC10A1 SLC10A5 SLC13A3 SLC13A4 SLC15A1 SLC15A2 SLC15A4 SLC16A11 SLC16A13 SLC16A14 SLC16A2 SLC16A7 SLC17A5 SLC17A7 SLC17A9 SLC18B1 SLC19A3 SLC1A3 SLC1A4 SLC1A5 SLC20A2 SLC22A14 SLC23A1 SLC25A1 SLC25A15 SLC25A16 SLC25A19 SLC25A22 SLC25A28 SLC25A29 SLC25A35 SLC25A40 SLC25A42 SLC26A2 SLC27A1 SLC27A6 SLC29A1 SLC29A2 SLC29A3 SLC2A1 SLC2A12 SLC2A13 SLC2A3 SLC2A5 SLC30A4 SLC30A9 SLC31A2 SLC33A1 SLC34A3 SLC35A1 SLC35B1 SLC35B4 SLC35D1 SLC35E3 SLC35E4 SLC35F5 SLC35G1 SLC36A2 SLC36A4 SLC37A1 SLC37A2 SLC37A3 SLC38A1 SLC38A10 SLC38A7 SLC39A10 SLC39A2 SLC39A4 SLC39A8 SLC3A1 SLC40A1 SLC43A2 SLC44A2 SLC44A4 SLC45A4 SLC46A2 SLC46A3 SLC4A3 SLC4A5 SLC4A7 SLC52A3 SLC5A5 SLC5A6 SLC67A2 SLC6A11 SLC6A4 SLC6A6 SLC6A9 SLC7A6 SLC7A6OS SLC7A7 SLC8A1 SLC9A2 SLC9A7 SLCO1C1 SLCO2A1 SLCO4A1 SLCO4C1 SLIT2 SLIT3 SLMAP SLX4 SMAD1 SMAD4 SMAD6 SMAP2 SMARCA1 SMARCAD1 SMARCD2 SMC5 SMG7 SMOC1 SMOC2 SMOX SMPDL3A SMURF1 SNAI2 SNAP29 SNAPC3 SNED1 SNRPA1 SNTB2 SNUPN SNX11 SNX22 SNX24 SNX29 SNX6 SNX7 SOAT1 SOCS6 SORD SOSTDC1 SOX14 SOX5 SPAG1 SPAG17 SPAG5 SPATA13 SPATA6L SPATS2 SPDYC SPECC1L SPG21 SPI1 SPIRE1 SPNS1 SPOCK2 SPOP SPP1 SPRED1 SPSB1 SPTAN1 SRA1 SREBF1 SRM SRP9 SRPK2 SRPX SSBP4 SSH3 SST ST3GAL1 ST3GAL4 ST3GAL6 ST6GALNAC2 ST8SIA5 STAM STAP2 STAR STARD10 STARD13 STARD4 STARD5 STARD7 STARD8 STC1 STEAP4 STIM2 STIMATE STK3 STK38L STK4 STON1 STS STX12 STX17 STX1A STX3 STX7 STXBP1 STXBP3 STXBP4 STXBP6 STYK1 SULT1B1 SULT1C4 SULT4A1 SUOX SUSD1 SUSD4 SV2B SVOPL SWAP70 SYAP1 SYNGR1 SYNJ2 SYT9 TACC1 TACC2 TACSTD2 TADA2A TAF4B TAGAP TANC1 TANK TARBP1 TAT TBC1D10C TBC1D16 TBC1D19 TBC1D2 TBC1D22A TBC1D24 TBC1D2B TBC1D30 TBC1D4 TBL1X TBX20 TCEAL8 TCF19 TCF7L1 TCF7L2 TCN2 TDRD7 TEAD1 TEAD4 TEC TEK TENT5A TENT5B TERF2 TES TESK2 TET1 TEX10 TEX9 TFB1M TFCP2L1 TFEC TFPI TGFB1 TGFBI TGFBR1 TGFBR3 TGM1 THAP5 THBD THBS1 THBS4 THEM4 THOP1 THSD4 THY1 THYN1 TIAM1 TIE1 TIGD2 TIMD4 TIMM13 TIMP1 TIMP2 TIMP4 TINF2 TJP2 TKT TLCD1 TLCD3A TLE3 TLL2 TLN2 TLR2 TLR3 TLR5 TLR6 TLR8 TMC6 TMC7 TMC8 TMEM106C TMEM116 TMEM120A TMEM125 TMEM135 TMEM144 TMEM175 TMEM181 TMEM184A TMEM184B TMEM185B TMEM214 TMEM33 TMEM39A TMEM42 TMEM45A TMEM45B TMEM50B TMEM54 TMEM63A TMEM63B TMEM65 TMEM67 TMEM72 TMEM86A TMEM92 TMPPE TMPRSS2 TMPRSS7 TMT1B TNF TNFAIP3 TNFAIP6 TNFAIP8 TNFRSF10D TNFRSF19 TNFRSF1A TNFRSF1B TNFSF10 TNIK TNNT2 TNRC18 TNS1 TNS3 TNXB TOMM34 TOR2A TP53I3 TP53INP1 TPCN1 TRAF3 TRAF5 TRAK2 TRANK1 TRAPPC6B TRIB3 TRIM21 TRIM3 TRIM36 TRIM37 TRIM62 TRIM66 TRIM71 TRIP10 TRIP6 TRPC4AP TRPM4 TRPM6 TRPV2 TRPV6 TRRAP TSC1 TSNARE1 TSPAN1 TSPAN14 TSPAN15 TSPAN17 TSPAN18 TSPAN31 TSPAN33 TSPAN7 TSPEAR TSPYL2 TTC13 TTC21B TTC38 TTC39B TTC39C TTC7A TTC7B TTLL1 TTLL12 TTLL7 TTPA TUBB2B TUBB4A TUBB6 TUBG2 TUBGCP5 TUT4 TXNDC12 TXNDC17 TXNIP TYK2 TYRO3 TYROBP U2AF1L4 UBE2D4 UBE2O UBE3D UBR2 UBTD2 UBXN4 UBXN8 UCK1 UCKL1 UCP2 UGCG UHRF2 UMPS UNC13B UNC13D UNC45A UNC80 UNC93B1 UNG UQCR11 UQCRFS1 USO1 USP27X USP28 USP30 USP31 USP32 USP33 USP35 USP38 USP46 USP48 USP9X UVRAG UXS1 VASP VAV2 VAV3 VCAM1 VCAN VDR VEGFC VEPH1 VGLL1 VGLL3 VIPR1 VLDLR VNN1 VOPP1 VPS13D VPS26C VPS53 VSIG10 VSIG4 VSTM5 WASF3 WDR17 WDR3 WDR54 WDR59 WDR7 WDR75 WDR81 WDR88 WHR1 WIPF2 WLS WNT10B WNT16 WNT2 WNT2B WNT7A WSB1 WWC2 WWTR1 XIAP XKRX XPNPEP2 XYLT1 YAF2 YES1 YPEL2 YPEL3 ZAR1 ZBED5 ZBTB24 ZBTB34 ZBTB4 ZBTB43 ZBTB8A ZC3H13 ZC3HAV1 ZDHHC1 ZDHHC13 ZDHHC20 ZFAND2A ZFP3 ZFP30 ZFP36L1 ZFP57 ZFP90 ZFYVE27 ZMAT1 ZMAT3 ZMIZ2 ZMYM3 ZMYM6 ZMYND12 ZMYND15 ZNF10 ZNF12 ZNF219 ZNF22 ZNF24 ZNF268 ZNF280A ZNF287 ZNF331 ZNF33B ZNF350 ZNF394 ZNF432 ZNF445 ZNF451 ZNF473 ZNF512B ZNF518B ZNF555 ZNF566 ZNF575 ZNF583 ZNF585A ZNF608 ZNF623 ZNF652 ZNF655 ZNF674 ZNF689 ZNF697 ZNF711 ZNF75A ZNF770 ZNF783 ZSWIM1 ZSWIM4 ZXDC ZYX ZZEF1

Column: 12860_2020_246_MOESM1_ESM.xlsx-F_-_primers-Table_S1-F_List_of_primers
Genes (15): ADM CITED1 DAO GJB5 GPC1 HPSE HSD3B1 ITGB4 LIMK1 PTK2 RPS18 SLC1A4 TNS1 VAV2 XIAP

Column: 12860_2020_Article_246.nxml--DEG
Caption: O-glycan biosynthesis during the formation of TGCs. The underlying DEGs are shown in Table **7**  DEGs related to O-glycan biosynthesisGALNT3GALNT6GALNT4GALNT7GALNT10C1GALT1ST3GAL1GCNT1GCNT3GCNT4B3GNT6
Genes (13): ADAM28 ADAM9 ADAMTS1 ADAMTS3 ADAMTS9 ADAMTSL1 HPSE MMP12 MMP13 TIMP1 TIMP2 TIMP4 TLL2

Column: 12860_2020_Article_246.nxml--DEGs
Genes (11): B3GNT6 C1GALT1 GALNT10 GALNT3 GALNT4 GALNT6 GALNT7 GCNT1 GCNT3 GCNT4 ST3GAL1
